Gene lists read by software from the paper's tables and supplementary files (Rummagene). Names were converted to human gene symbols, whatever the organism studied; row order is not kept.

Genes (10): RPS15, RPS16, RPS17, RPS18, RPS19, RPS20, RPS21, RPS23, RPS24, RPS25
Column: SC-015-D4SC03154G-s001.pdf-1-S14

Paper: PMC11421036
